Paper: PMC10831580
Gene lists read by software from the paper's tables and supplementary files (Rummagene). Names were converted to human gene symbols, whatever the organism studied; row order is not kept.

Column: CTM2-14-e1560.nxml-TABLE_4-Molecular_marker
Genes (14): PDGFRA FGFR2 RB1 ATRX CDKN2A DRD2 EGFR NF1 ADAMTS10 PTEN TP53 HDAC9 ACVR1 EZH2

Column: CTM2-14-e1560.nxml-TABLE_5-Epigenetic_alteration
Genes (8): TNFRSF11A KDM1A EMP3 HDAC9 EZH2 SLIT2 NF1 DNMT1
